Source: Rummagene, which extracts columns of genes from supplementary tables. Genes are given as human symbols even where the study used another organism, and not in the table's order.

Genes (2302): A1CF AADAT AASDHPPT ABCB10 ABCC2 ABCC5 ABCD3 ABCE1 ABCF2 ABHD14A ABHD17C ABHD5 ACAT2 ACLY ACRV1 ACTL8 ACTR5 ACTRT3 ACYP1 ADAM21 ADAT3 ADCY3 ADGRA3 ADI1 ADM5 ADORA1 ADPGK ADPRH AFG2A AGBL3 AGL AGPS AHRR AHSA1 AIFM1 AK4 AKAP5 AKAP8 AKAP9 AKR1B10 AKT1S1 ALDH16A1 ALDH1B1 ALG1 ALG10 ALG10B ALG6 ALG8 ALMS1 ALYREF AMER1 AMMECR1 ANAPC1 ANAPC15 ANAPC2 ANAPC4 ANAPC7 ANGEL2 ANKEF1 ANKLE1 ANKRD13B ANKRD52 ANKRD6 ANLN ANO5 ANP32E AOPEP AP4B1 AP4S1 AP5B1 AP5M1 AP5S1 APAF1 API5 APOL2 ARGLU1 ARHGAP22 ARHGAP8 ARID1B ARID2 ARID5B ARL6 ARMC6 ARPC4 ARPP19 ARRDC4 ARSB ASB12 ASB14 ASB16 ASCC3 ASF1A ASF1B ASPM ASPNAT ASPRV1 ASRGL1 ATAD2 ATAD2B ATAD3A ATAD3B ATAD5 ATL1 ATL3 ATOH8 ATP2C1 ATP5MC1 ATP5MF ATP6V0D1 ATP6V0E2 ATP6V1A ATP6V1C1 ATP6V1E2 ATPAF1 ATPSCKMT ATR ATRIP ATRX AUNIP AURKA AVEN AVPR2 AXIN2 B3GALNT1 B4GAT1 BAG1 BAG2 BAG3 BAG5 BARD1 BAZ1A BAZ1B BCL2 BCLAF1 BCOR BEND3 BICD2 BIRC5 BIVM BLM BLMH BLTP2 BMAL2 BMP4 BMS1 BOP1 BORCS7 BORCS8 BRCA1 BRCA2 BRCC3 BRI3BP BRIP1 BRIX1 BRME1 BRMS1 BRPF3 BST1 BTC BTK BUB1 BUB1B C12orf60 C18orf54 C19orf47 C1R C1orf159 C1orf216 C21orf58 C2CD3 C2orf69 C2orf72 C4orf46 C5orf34 C6orf58 C9orf78 CABLES1 CACYBP CAD CALCR CALHM5 CAMK4 CAND1 CAPN10 CAPN15 CARD9 CARNMT1 CARS2 CASP2 CASP6 CASP7 CASP8AP2 CATSPER3 CAV1 CBX1 CBX2 CBX3 CBX5 CBX6 CC2D2A CCAR1 CCAR2 CCDC117 CCDC121 CCDC137 CCDC138 CCDC142 CCDC150 CCDC18 CCDC192 CCDC34 CCDC51 CCDC77 CCDC81 CCDC86 CCN3 CCNA2 CCNB1 CCND3 CCNE2 CCNF CCNJ CCP110 CCSAP CCT2 CCT3 CCT5 CCT6A CCT8 CD101 CD226 CD2BP2 CD37 CDAN1 CDC123 CDC20B CDC23 CDC25A CDC45 CDC6 CDC7 CDCA2 CDCA3 CDCA4 CDCA5 CDCA7 CDCA8 CDH24 CDHR3 CDK1 CDK2 CDK2AP1 CDK6 CDKAL1 CDKN2C CDT1 CEBPZ CEMIP CEND1 CENPC CENPE CENPF CENPI CENPK CENPL CENPM CENPN CENPO CENPP CENPQ CENPS CENPV CENPW CENPX CEP128 CEP135 CEP152 CEP162 CEP19 CEP295 CEP43 CEP55 CEP76 CEP78 CEP97 CETN2 CFAP157 CFAP210 CFAP410 CFAP44 CFAP46 CFL2 CHAC2 CHAF1A CHAF1B CHCHD1 CHD4 CHD8 CHDH CHEK1 CHML CHN1 CHORDC1 CHRNA5 CHTF8 CHURC1 CIAO2A CIITA CIP2A CIPC CITED1 CKS2 CLCN2 CLDN2 CLMP CLN6 CLOCK CLP1 CLSPN CLUH CMTM1 CNOT10 CNOT9 CNP CNPY2 CNPY4 CNTF CNTLN COA3 COA7 COG8 COL5A2 COMMD3 COMMD4 COMMD5 COMMD9 COPS5 COPS8 COPS9 CORO1A CORT COX15 COX16 CPNE8 CPO CPOX CPSF2 CPSF3 CPT1A CREBBP CRPPA CRYZ CSE1L CSPP1 CSTF1 CSTF2 CSTF2T CSTF3 CTCF CTDP1 CTDSPL CTHRC1 CTNS CTPS1 CTPS2 CTR9 CTTN CTTNBP2 CTXN1 CUL1 CUZD1 CWF19L1 CXCR4 CXXC1 CYB561A3 CYB561D2 CYB5B CYB5R5 CYBB CYCS CYP19A1 CYP1A1 CYP1B1 CYP2C8 DARS2 DBF4 DBF4B DBI DBR1 DCAF1 DCAF4L1 DCBLD2 DCK DCLRE1A DCLRE1B DCTPP1 DCUN1D1 DCUN1D4 DDHD1 DDI2 DDIAS DDN DDX1 DDX11 DDX18 DDX19A DDX20 DDX23 DDX24 DDX28 DDX31 DDX46 DDX49 DDX51 DDX52 DDX54 DEGS1 DEK DENND2B DENND4C DEPDC1 DEPDC1B DFFB DGCR8 DGKG DGLUCY DHCR24 DHFR DHFR2 DHRS2 DHX15 DHX29 DHX33 DHX34 DHX35 DHX37 DHX57 DHX9 DIAPH3 DICER1 DIDO1 DIPK2A DIS3L DIXDC1 DLAT DLGAP5 DLX1 DMC1 DNA2 DNAAF2 DNAAF3 DNAH11 DNAH3 DNAI4 DNAJA1 DNAJA4 DNAJB1 DNAJC11 DNAJC13 DNAJC2 DNAJC30 DNAJC7 DNAJC9 DNMT1 DNTTIP2 DOHH DOK3 DOLK DONSON DPH2 DPP3 DPYSL2 DPYSL3 DPYSL5 DRAXIN DRC3 DRC8 DRC9 DROSHA DSC2 DSC3 DSCC1 DSG4 DSN1 DTL DTX3L DTX4 DTYMK DUOX1 DUSP19 DUSP2 DUSP3 DUT DVL2 DYNC2H1 DYNC2I2 DYNLL1 DZIP1L E2F1 E2F2 E2F3 E2F8 EBNA1BP2 EBP ECE2 ECHDC1 ECT2 EDRF1 EED EEPD1 EFCAB11 EFCAB7 EFNA4 EFNA5 EGLN2 EI24 EID2 EID2B EID3 EIF1AD EIF1AX EIF2AK2 EIF2B1 EIF2B5 EIF3B EIF3C EIF4A1 EIF4A3 EIF4EBP2 EIF4ENIF1 EIF4G1 EIF4G2 EIF5A EIF5AL1 EIF5B ELAC1 ELAC2 ELAVL1 ELOA ELOVL6 EMB EMC10 EME1 EME2 EMG1 EMP2 EMSY ENC1 ENHO ENOSF1 ENPEP ENSA ENTPD1 ENTPD7 ENY2 EOMES EPDR1 EPHA10 EPHB4 EPM2AIP1 EPN3 EPOP ERAL1 ERAP2 ERCC3 ERCC6L ERI2 ERICH5 ERVK3-1 ERVMER34-1 ESCO2 ESF1 ESPL1 ETNK1 ETV1 EVA1C EXO1 EXO5 EXOC5 EXOG EXOSC10 EXOSC3 EXOSC4 EXOSC9 EYA3 EZH2 F2 FAABTP FAAP24 FABP5 FADS2 FAHD1 FAIM FAM111A FAM111B FAM124A FAM133B FAM161A FAM185A FAM216A FAM217B FAM222A FAM53B FAM81A FANCA FANCB FANCC FANCD2 FANCG FANCI FANCL FANCM FAR1 FARP2 FARS2 FAS FASN FASTKD1 FASTKD2 FASTKD3 FASTKD5 FBXL18 FBXL19 FBXO10 FBXO30 FBXO5 FDFT1 FDPS FDXACB1 FEM1A FEN1 FERRY3 FGF9 FGFBP3 FH FHDC1 FIRRM FIZ1 FJX1 FKBP11 FKBP4 FKBP5 FKBP7 FKRP FLAD1 FLVCR1 FMR1 FN3KRP FNIP2 FOXA1 FOXD4 FOXD4L1 FOXD4L4 FOXD4L5 FOXM1 FOXRED2 FPGT FRMD8 FSAF1 FSD1L FTSJ3 FUBP1 FUS FZD1 FZD3 G2E3 G3BP1 GABARAP GABPB2 GABRQ GAL GALNT1 GALNT7 GAR1 GAS1 GASK1A GASK1B GATB GATC GATD1 GBA1 GBE1 GCLM GCSH GEMIN4 GEMIN5 GEMIN6 GEN1 GET3 GFOD2 GFUS GGA2 GIN1 GINS1 GINS2 GINS3 GINS4 GIPC2 GJC1 GLA GLB1L2 GLI2 GLMN GLT8D2 GLYR1 GMFB GMNN GNAI1 GNB3 GNG2 GNL2 GNPTAB GOLGA1 GOLM1 GON7 GPAM GPAT2 GPATCH1 GPATCH3 GPATCH4 GPBAR1 GPD2 GPER1 GPR15 GPR161 GPR19 GPR63 GPR75 GPR83 GPRASP3 GPRIN1 GRIN2B GRWD1 GSTCD GTF2H2 GTF2I GTF3C2 GTF3C4 GTF3C6 GTPBP3 GTSE1 GUCD1 GXYLT1 H1-4 H2AC11 H2AX H2AZ1 H2AZ2 HARBI1 HARS1 HAS3 HASPIN HAT1 HAUS1 HAUS3 HAUS6 HAUS8 HCFC1 HDAC8 HDGF HEATR1 HECTD2 HECW2 HELLS HEMK2 HERC2 HEXIM1 HFE HIBCH HIGD1A HIRA HIRIP3 HMGB1 HMGB2 HMGB3 HMGCS1 HMGN2 HMGN3 HNRNPA2B1 HNRNPA3 HNRNPAB HNRNPD HNRNPDL HNRNPF HNRNPH1 HNRNPH2 HNRNPK HNRNPLL HNRNPM HNRNPR HNRNPU HOXA10 HOXA11 HOXA13 HOXA2 HOXA5 HOXA6 HOXA7 HOXB4 HOXB5 HOXB6 HOXB7 HOXB8 HOXC6 HOXC8 HOXC9 HPS1 HPS6 HR HRAS HROB HS6ST1 HS6ST2 HSD17B10 HSP90AA1 HSP90AB1 HSPA12B HSPA14 HSPA1B HSPA2 HSPA4 HSPA4L HSPA8 HSPB1 HSPB8 HSPD1 HSPE1 HSPH1 HTR1B HTR1D HTRA3 HYCC2 HYLS1 IBA57 ICE1 ICE2 ICMT ICOSLG IDE IDI1 IFIT5 IFT22 IFT25 IFT54 IFT56 IFT70A IFT81 IGSF9 IKBIP IKBKE IL17RB IL22RA1 ILDR2 ILKAP IMP3 INCENP INSIG1 INTS13 INTU IPO11 IPO5 IQANK1 IQCC IQCE IRGQ IRX4 ISG20L2 ISM1 ISOC1 ISY1 ITGB1BP2 ITGB3BP ITGB8 ITIH2 ITPRIPL1 JADE1 JADE2 JAG2 JAM3 JMJD6 JPT2 JRK KAT14 KAT2A KATNAL1 KATNB1 KBTBD4 KBTBD6 KBTBD7 KBTBD8 KCNIP2 KCNJ12 KCNK13 KCNK3 KCTD12 KCTD3 KDM1A KDM2B KEAP1 KHDC1 KHK KHSRP KIAA0319 KIAA0586 KIAA0825 KIAA1143 KIAA1586 KIF11 KIF13A KIF14 KIF15 KIF18A KIF18B KIF1C KIF20A KIF20B KIF22 KIF23 KIF24 KIF26A KIF3B KIF4A KIF7 KIF9 KIFBP KIFC1 KISS1R KLB KLF11 KLHL13 KLHL21 KLHL22 KLHL25 KLHL35 KLHL42 KNL1 KNTC1 KPNA2 KPNA3 KRIT1 KRR1 KRT5 KRT6A KTI12 L3MBTL2 L3MBTL3 LANCL2 LARP4 LARS2 LAS1L LCMT2 LCT LDAH LDB1 LDHA LEPROT LETM1 LFNG LGR4 LIAT1 LIG1 LIMD1 LIMK2 LIN54 LIN9 LLPH LMAN2L LMLN LMNB1 LMNB2 LOC102724159 LOC122539214 LOC389831 LONRF2 LOXL3 LPCAT1 LRP3 LRR1 LRRC14 LRRC37A2 LRRC45 LRRC46 LRRC58 LRRC61 LRRC8B LRRC8C LRRCC1 LRRIQ3 LRRN4 LRRN4CL LRTM3 LSG1 LSM3 LSM5 LSM6 LSS LTB4R LTB4R2 LTV1 LUC7L LUC7L2 LUC7L3 LY9 LYPD6 LYRM2 LYRM7 LZTS1 LZTS2 MACROH2A1 MAD2L1 MAEA MAGEA3 MAGEE1 MAGOHB MAIP1 MAML1 MANEAL MAP1A MAPK1IP1L MAPK8IP2 MARCKSL1 MARK1 MARS2 MARVELD1 MARVELD3 MASTL MAT2A MATR3 MAVS MBD3 MBLAC1 MBLAC2 MBNL1 MCAT MCIDAS MCM10 MCM2 MCM3 MCM4 MCM5 MCM6 MCM7 MCM8 MCMBP MCOLN1 MCOLN3 MCTS2 MDFIC MDH1B MDN1 ME1 MECOM MED24 MED31 MED6 MEF2C MEIOC MEIS2 MELK MEPCE METTL13 METTL16 METTL17 METTL25 METTL3 METTL4 METTL8 MEX3B MEX3D MFAP3 MFSD1 MGA MGME1 MGST1 MICB MICOS10 MID1 MIMS2 MIPEP MIS18A MIS18BP1 MIX23 MKI67 MKRN3 MKX MLKL MLLT6 MMACHC MMP23B MMRN1 MMS22L MND1 MOB3B MOCS3 MOGS MORC2 MORN2 MORN4 MPDU1 MPHOSPH10 MPHOSPH6 MPHOSPH9 MPP4 MRFAP1L1 MRFAP1L2 MRM2 MRM3 MRO MRPL11 MRPL12 MRPL13 MRPL16 MRPL18 MRPL19 MRPL20 MRPL23 MRPL27 MRPL3 MRPL32 MRPL35 MRPL39 MRPL46 MRPL49 MRPL50 MRPL53 MRPS11 MRPS17 MRPS7 MRTFB MRTO4 MSANTD2 MSH2 MSH6 MSRB1 MTA2 MTAP MTARC1 MTBP MTCH2 MTCL2 MTCP1 MTERF1 MTERF2 MTERF3 MTERF4 MTFR2 MTHFD1 MTMR2 MTMR7 MTNAP1 MTUS1 MVB12B MVK MYB MYBL1 MYBL2 MYCBP MYCBP2 MYD88 MYLK2 MYO1B MYO5C NAA15 NAA16 NAA20 NAA40 NAA50 NAALAD2 NABP2 NACC2 NAE1 NAF1 NAGPA NALF2 NAP1L4 NAPEPLD NASP NAT1 NAT10 NAV1 NAV3 NCAPD2 NCAPD3 NCAPG NCAPG2 NCAPH NCBP1 NCBP2AS2 NCBP3 NCDN NCLN NCOA2 NCOA5 NDC1 NDC80 NDOR1 NDST1 NDUFA9 NDUFAF1 NDUFAF6 NDUFAF8 NDUFB10 NDUFB2 NDUFB3 NDUFC2 NECTIN3 NEDD8 NEIL3 NEK10 NEK11 NEK4 NELFCD NEMF NEMP1 NES NETO2 NEU3 NEURL4 NFATC3 NFIA NFIB NFIX NFKB1 NFKBID NFYB NHERF1 NID2 NIF3L1 NIP7 NKTR NKX1-2 NLK NME1 NME2 NME4 NME5 NMI NOC2L NOL10 NOL11 NOL12 NOL6 NOL8 NOL9 NOLC1 NOM1 NOP14 NOP16 NOP56 NOP58 NOP9 NOX1 NPAT NPR2 NR2F2 NRARP NREP NRG4 NRGN NSD1 NSDHL NSL1 NSMAF NSUN3 NSUN6 NT5DC2 NUCLEOLIN NUDC NUDCD1 NUDT1 NUDT19 NUDT21 NUDT5 NUFIP1 NUP107 NUP133 NUP153 NUP155 NUP188 NUP205 NUP210 NUP37 NUP42 NUP43 NUP50 NUP62 NUP85 NUP93 NUTF2 NUTM2B NUTM2G NXF1 NXT2 NYNRIN OAS3 OAT OBI1 ODAD3 ODC1 OGFOD3 OIP5 ONECUT2 OPA3 ORC1 ORC3 ORC5 ORC6 OSBPL11 OSCP1 OSGEP OSGEPL1 OTUD6B OVOL2 OXCT1 OXCT2 OXTR P2RY2 PA2G4 PABPN1 PACRGL PAICS PAK1IP1 PALB2 PALS2 PANK1 PARD6G PARG PARP1 PARP14 PARP2 PARPBP PASK PAXBP1 PBK PBRM1 PCDHB10 PCF11 PCLAF PCNA PCNT PCOLCE2 PCSK7 PDCD5 PDE10A PDE12 PDE3B PDE4B PDE5A PDE7A PDF PDS5B PDSS1 PEG10 PEPD PES1 PEX11B PEX3 PFAS PFKFB4 PFN2 PGAM1 PGAM5 PGAP4 PGBD5 PGD PGP PGRMC1 PGS1 PHAX PHB1 PHF19 PHF5A PHIP PHLPP2 PHOSPHO2 PHRF1 PHTF1 PHTF2 PI15 PIERCE1 PIGC PIGG PIGM PIGQ PIGW PIGX PIH1D2 PIK3AP1 PIK3R3 PIK3R4 PIN4 PINX1 PKD2 PKIA PKMYT1 PLAGL2 PLCD4 PLCE1 PLCH1 PLCL2 PLK1 PLK4 PLXNB1 PM20D2 PMPCA PNO1 PNPT1 POFUT3 POGK POGLUT3 POLA1 POLA2 POLD1 POLD2 POLD3 POLDIP2 POLE POLE2 POLE3 POLN POLQ POLR1A POLR1B POLR1G POLR2B POLR2D POLR2K POLR2L POLR3F POLR3G POLR3H POLR3K POMK POMP POP1 POP5 POPDC2 POU2F1 PPARGC1B PPIA PPID PPIF PPIG PPIH PPIP5K2 PPM1D PPM1G PPP1R3E PPP1R8 PPP1R9A PPP2R1B PPP2R2D PPP4R3A PPP4R3B PPP5C PPWD1 PRC1 PRDM10 PRDM15 PRDM5 PRDX3 PRIM1 PRIM2 PRKAR1B PRKDC PRMT3 PRMT6 PRMT7 PROB1 PRORP PROSER1 PRP4K PRPF18 PRPF19 PRPF3 PRPF31 PRPF38A PRPF38B PRPF4 PRPF40A PRPF6 PRPF8 PRPS1 PRR12 PRR14L PRR19 PRR22 PRR5 PRR5-ARHGAP8 PRXL2B PSMA2 PSMA3 PSMA4 PSMA5 PSMA6 PSMA7 PSMB10 PSMB2 PSMB4 PSMB5 PSMB6 PSMB7 PSMC1 PSMC2 PSMC3 PSMC3IP PSMC5 PSMC6 PSMD1 PSMD11 PSMD12 PSMD14 PSMD2 PSMD6 PSME3 PSME3IP1 PSMG1 PTBP1 PTCHD4 PTDSS1 PTER PTGDR2 PTGFRN PUDP PURB PUS1 PUS7 PUS7L PWWP3B PXMP2 PYCR3 PYDC1 PYGO2 QRICH2 QRSL1 QSER1 QTRT2 RAB15 RAB26 RAB36 RABEP2 RABL6 RACGAP1 RAD1 RAD18 RAD51 RAD51AP1 RAD51C RAD51D RAD54B RAD54L RAD9B RADX RAET1E RAN RANBP1 RANBP17 RANBP2 RANBP6 RANGAP1 RAPGEF6 RAPSN RASAL2 RASGRF2 RBBP4 RBBP8NL RBBP9 RBL1 RBM12B RBM14 RBM17 RBM19 RBM25 RBM26 RBM28 RBM3 RBM45 RBM4B RBM8A RBMX RC3H2 RCBTB2 RCC1 RCC1L RDH10 RDH13 RECQL4 REP15 RFC2 RFC3 RFC4 RFC5 RFPL2 RFWD3 RFX7 RFXAP RGL1 RHOBTB2 RHOBTB3 RHOU RIBC2 RIC8B RIDA RIF1 RIMBP3 RIOK2 RIOX1 RMDN2 RMI1 RMI2 RNASEH1 RNASEH2B RNASEH2C RNF145 RNF168 RNF43 RNF8 RNFT2 ROCK2 ROM1 ROR2 RP2 RPA1 RPA2 RPA3 RPAP2 RPE65 RPGRIP1L RPL17 RPP25 RPP30 RPS10 RPS27L RPTOR RPUSD1 RPUSD2 RPUSD4 RRM1 RRM2 RRP1 RRP15 RRP1B RRP36 RRS1 RSRC2 RSRP1 RTKN2 RTL6 RTN4RL1 RUSC1 RUVBL1 RYR3 S100A2 S1PR5 SAC3D1 SACK1D SACK1H SACS SAFB SAFB2 SAMD1 SAMD15 SAMD5 SAMD9 SAMHD1 SAP30 SAP30L SAPCD2 SASS6 SATB2 SAXO6 SBSPON SCAF11 SCARA3 SCFD2 SCLT1 SCLY SCML2 SCO1 SDR42E1 SECTM1 SELENOI SENP1 SENP3 SEPHS1 SERHL2 SERPINH1 SETD1A SETD1B SETD6 SETMAR SF3A1 SF3A3 SF3B1 SF3B3 SF3B4 SFPQ SFT2D2 SFXN2 SFXN5 SGIP1 SGO2 SH2B1 SH2D4A SH3PXD2B SH3TC2 SHCBP1 SHISA9 SHLD3 SHMT1 SHPK SHQ1 SIRAL1 SIRPA SIVA1 SIX1 SIX3 SKA3 SKI SKIDA1 SKP2 SLC10A4 SLC16A11 SLC16A14 SLC16A6 SLC16A7 SLC16A9 SLC19A1 SLC1A3 SLC25A10 SLC25A12 SLC25A13 SLC25A15 SLC25A19 SLC25A21 SLC25A24 SLC25A28 SLC25A46 SLC26A2 SLC26A7 SLC29A1 SLC2A9 SLC30A6 SLC35A4 SLC35B4 SLC35G1 SLC36A1 SLC38A5 SLC38A6 SLC38A7 SLC39A6 SLC39A8 SLC43A3 SLC44A5 SLC49A3 SLC4A2 SLC5A3 SLC5A6 SLC61A1 SLC68A1 SLC6A16 SLC6A8 SLC7A6 SLC9B2 SLCO6A1 SLF1 SLF2 SMAD7 SMARCA2 SMARCE1 SMC1A SMC2 SMC4 SMCHD1 SMCR8 SMG5 SMIM10L1 SMIM12 SMN1 SMO SMPD4 SMYD4 SNAPC4 SNN SNRNP25 SNRNP40 SNRNP70 SNRPB2 SNRPD1 SNRPD3 SNRPE SNRPF SNTB2 SOCS4 SON SORD SOS1 SOX15 SP5 SPA17 SPAG5 SPARCL1 SPATA12 SPATA33 SPC25 SPDL1 SPDYE3 SPEF1 SPEM2 SPIN2B SPINDOC SPOUT1 SPR SPRN SPRYD4 SPTBN2 SQLE SRD5A1 SREK1 SREK1IP1 SRP14 SRP9 SRRM1 SRRT SRSF1 SRSF10 SRSF11 SRSF2 SRSF3 SRSF6 SRSF7 SRSF8 SS18 SSB SSBP1 SSBP3 SSH2 SSRP1 ST8SIA5 STAG1 STARD7 STIL STING1 STIP1 STK36 STMN1 STS STXBP4 STXBP5 SUCLA2 SUGT1 SUOX SUPT16H SURF2 SURF6 SUV39H1 SUV39H2 SUZ12 SV2A SVIP SWSAP1 SYDE1 SYK SYNCRIP SYNJ2BP SYNM TACC3 TAF15 TAF5 TAF6L TAF7L TAF9B TAMM41 TANGO6 TANK TAOK2 TARDBP TASOR TASOR2 TATDN2 TBC1D24 TBC1D30 TBC1D4 TBK1 TBP TBX18 TCERG1 TCF19 TCHP TCOF1 TCP1 TCTA TDG TDP2 TEAD2 TEDC1 TEDC2 TEFM TELO2 TENT4B TERT TET3 TEX261 TEX9 TFAM TFAP2E TFAP4 TFB2M TFDP1 TFR2 TFRC TGFB2 TGFBRAP1 TGOLN2 THADA THAP10 THBS1 THEM6 THNSL1 THOP1 TIA1 TIAL1 TICRR TIGD1 TIMCC TIMELESS TIMM10B TIMM13 TIMM21 TIMM23 TIMM8B TIPIN TK1 TLCD1 TLCD3A TLR3 TM4SF18 TM7SF3 TMA16 TMA7 TMED6 TMEM109 TMEM121B TMEM126A TMEM126B TMEM138 TMEM14A TMEM165 TMEM177 TMEM201 TMEM203 TMEM218 TMEM237 TMEM240 TMEM243 TMEM248 TMEM272 TMEM64 TMEM70 TMEM80 TMEM97 TMPO TMPPE TMSB15A TMSB15C TMSB4Y TMT1A TMT1B TNK1 TNPO3 TNRC6A TOE1 TOMM22 TOMM40 TOMM40L TOMM5 TONSL TOP2A TOP3A TOPBP1 TOPORS TOR3A TOX TOX4 TP53BP1 TP53I3 TP53RK TP73 TPCN2 TPH1 TPI1 TPM2 TPP2 TPRKB TPX2 TRA2A TRAF2 TRAF5 TRAPPC2L TREX1 TREX2 TRIAP1 TRIM14 TRIM28 TRIM35 TRIM46 TRIM52 TRIM62 TRIM7 TRIP13 TRIR TRMT1 TRMT10C TRMT1L TRMT61A TRMU TRNT1 TRPM2 TSACC TSFM TSLIG3A TSLIG3B TSPAN3 TSPYL4 TSR1 TSR2 TTC12 TTC14 TTF1 TTF2 TTI1 TTK TTLL12 TTLL5 TTPA TUBA1B TUBA4A TUBA8 TUBB TUBB3 TUBB4B TUBD1 TUBGCP4 TUG1 TUSC2 TUT1 TXNDC15 TXNDC17 TXNRD2 TYMS TYW3 U2AF1 U2AF2 UAP1L1 UBA5 UBAP2 UBAP2L UBE2G2 UBE2L3 UBE2N UBE2O UBE2T UBE4B UBFD1 UBL5 UBP1 UBQLN1 UBQLN2 UBQLN4 UBR3 UBR7 UBTF UCHL5 UCK1 UCK2 UCP3 UFD1 UGT8 UHRF1 UMPS UNG UNKL UPF3B UQCC1 UQCR11 URB2 URM1 UROD USB1 USP1 USP14 USP31 USP37 USP38 USP40 USP44 USP5 UTP11 UTP15 UTP20 VAC14 VASH2 VCF2 VDAC3 VEPH1 VMA12 VMA21 VPS18 VPS29 VPS33A VPS41 VPS45 VPS50 VPS52 VPS53 VRK1 VSIG2 VSNL1 VTI1A VWA1 WASHC2A WASHC2C WASHC5 WBP11 WDCP WDHD1 WDR33 WDR43 WDR46 WDR5 WDR53 WDR6 WDR62 WDR7 WDR72 WDR73 WDR76 WDR77 WDR81 WDR90 WEE1 WIZ WNT3A WRAP53 XK XKR3 XNDC1N XPNPEP3 XPO1 XPO4 XPO6 XRCC2 XRCC3 XRCC5 XRCC6 XXYLT1 XYLB YAE1 YAP1 YARS2 YLPM1 YTHDC2 YTHDF2 YWHAH YY2 ZBED1 ZBED11 ZBED5 ZBED8 ZBTB1 ZBTB2 ZBTB24 ZBTB25 ZBTB26 ZBTB33 ZBTB37 ZBTB39 ZBTB40 ZBTB45 ZC2HC1C ZC3H13 ZC3H7B ZCCHC10 ZCCHC14 ZCCHC2 ZDHHC14 ZDHHC16 ZDHHC23 ZDHHC6 ZFC3H1 ZFHX3 ZFP14 ZFP30 ZFP62 ZFTA ZFX ZFY ZFYVE16 ZFYVE26 ZGLP1 ZGRF1 ZHX1 ZIC2 ZMIZ2 ZMPSTE24 ZMYM1 ZMYND11 ZMYND19 ZNF100 ZNF101 ZNF107 ZNF112 ZNF114 ZNF12 ZNF124 ZNF132 ZNF136 ZNF138 ZNF142 ZNF180 ZNF207 ZNF215 ZNF219 ZNF239 ZNF248 ZNF268 ZNF273 ZNF283 ZNF296 ZNF302 ZNF319 ZNF320 ZNF326 ZNF33A ZNF33B ZNF346 ZNF367 ZNF37A ZNF407 ZNF41 ZNF428 ZNF431 ZNF436 ZNF441 ZNF443 ZNF480 ZNF485 ZNF488 ZNF493 ZNF507 ZNF512 ZNF519 ZNF525 ZNF530 ZNF544 ZNF547 ZNF551 ZNF552 ZNF557 ZNF559 ZNF572 ZNF576 ZNF587B ZNF589 ZNF594 ZNF608 ZNF616 ZNF618 ZNF620 ZNF629 ZNF638 ZNF649 ZNF668 ZNF670 ZNF675 ZNF680 ZNF689 ZNF695 ZNF704 ZNF708 ZNF714 ZNF724 ZNF738 ZNF747 ZNF765 ZNF778 ZNF782 ZNF789 ZNF804A ZNF814 ZNF827 ZNF84 ZNF845 ZNF860 ZNF91 ZNF92 ZSCAN31 ZSWIM5 ZUP1 ZW10 ZWILCH ZWINT
Column: 41598_2018_34855_MOESM3_ESM.xlsx-T12-up-regulated_gene
Caption: The distribution of DEGs from safranal treatment with selected time points (1**2**)  Table 2

Paper: PMC6240095 (part 1 of 5)
